Source: Rummagene, which extracts columns of genes from supplementary tables. Genes are given as human symbols even where the study used another organism, and not in the table's order.

Genes (7): IL10, TLR4, TJP1, MYD88, YAP1, IL6, COL1A1
Column: nutrients-17-01800.nxml-Table_1-Gene_Name

Paper: PMC12157904
